Paper: PMC9488617
Gene lists read by software from the paper's tables and supplementary files (Rummagene). Names were converted to human gene symbols, whatever the organism studied; row order is not kept.

Column: jir-15-5439.nxml--Immunoinhibitors
Caption: TNFRSF9, TNFRSF13B, TNFRSF13C, TNFRSF14, TNFRSF17, TNFRSF25, TNFSF4, TNFSF13B, TNFSF14, TNFSF15, and TNFSF18 (P value<0.05; **Table 5**)  Correlations Between the Expression of PLXDC1 and ImmunostimulatorsNT5EPVRRAET1ETMEM173TMIGD2TNFRSF4TNFRSF8TNFRSF9TNFRSF13BTNFRSF13CTNFRSF14TNFRSF17TNFRSF18TNFRSF25TNFSF4TNFSF9TNFSF13TNFSF13BTNFSF14TNFSF15TNFSF18ULBP1
Genes (10): ADORA2A, BTLA, CD160, CD244, CD274, CD96, CSF1R, CTLA4, HAVCR2, IL10

Column: jir-15-5439.nxml--Immunoinhibitors_1
Genes (11): IL10RB, KDR, LAG3, LGALS9, NECTIN2, PDCD1, PDCD1LG2, TGFB1, TGFBR1, TIGIT, VTCN1

Column: jir-15-5439.nxml--Immunostimulators
Genes (22): CD27, CD28, CD40, CD40LG, CD48, CD70, CD80, CD86, CXCL12, CXCR4, ENTPD1, HHLA2, ICOS, ICOSLG, IL2RA, IL6, KLRC1, KLRK1, LTA, MICB, TNFRSF13B, VSIR

Column: jir-15-5439.nxml--Immunostimulators_1
Genes (22): NT5E, PVR, RAET1E, STING1, TMIGD2, TNFRSF13B, TNFRSF13C, TNFRSF14, TNFRSF17, TNFRSF18, TNFRSF25, TNFRSF4, TNFRSF8, TNFRSF9, TNFSF13, TNFSF13B, TNFSF14, TNFSF15, TNFSF18, TNFSF4, TNFSF9, ULBP1
